Paper: PMC10722899
Gene lists read by software from the paper's tables and supplementary files (Rummagene). Names were converted to human gene symbols, whatever the organism studied; row order is not kept.

Column: fbioe-11-1267007.nxml--Primer_target
Caption: as previously described (Schulze et al., 2021). The list of primers is provided in **Table 1**  List of primersSOX2NFX1OCT4FOXA2SOX17CDX2NKX6.1PDX1NGN3NEUROD1PAX4ARXINSGCG
Genes (13): CDX2, NEUROD1, ARX, FOXA2, SOX17, SOX2, GCG, NFX1, POU5F1, INS, PDX1, NKX6-1, PAX4
